Paper: PMC10309081
Gene lists read by software from the paper's tables and supplementary files (Rummagene). Names were converted to human gene symbols, whatever the organism studied; row order is not kept.

Column: CTM2-13-e1313-s001.xlsx-Table_S4-Table_S4_Details_of_SNVs_and_InDels_from_short-read_sequencing_data
Caption: selected one lesional sample from each multifocal HBV‐positive HCC patient (n = 7; Table **S1**)  Table S1. Clinical characteristics of patients with hepatocellular carcinoma.Table S2. Details of HBV integrations.Table S3. Details of SVs from short‐read sequencing data.Table S4. Details of SNVs and InDels from short‐read sequencing data.Table S5. Details of CNVs from short‐read sequencing data.Table S6. Quality control for short‐read sequencing data.Table S7. Purity and ploidy of tumour samples  Click here for additional data file
Genes (1469): GPR87, TOPAZ1, CC2D2B, DOCK6, PNMA5, CDC7, ZNF888, ADIPOR1, ZNF638, PARD3, SLC6A13, RFC1, LUM, BCHE, TDRD6, JMJD8, ZNF746, TRAF3, SAFB, ZNF66, EXOC3L4, UTP20, ADGB, MYH8, KDM4A, PCDHA11, FOXK1, AGAP6, ARK2N, PTH, C10orf120, SERPINB13, PKP1, ETNK2, ZNF345, PRSS2, KIF21B, HERC2, TRAPPC8, PARP8, CHD2, GPR37L1, MYT1L, ACCSL, CSF1R, RAD54B, ANO2, EPHA1, JUNB, TRIM64, EYA2, UNC5C, ZNF469, STAB1, GFUS, RASGEF1C, IL36R, KLHL26, ADARB2, PRPF40A, GPR50, NDRG1, IDS, TRPC4AP, TYR, EPB41L4B, HJV, ZNF33B, RBCK1, IL4R, OPLAH, PCDHB1, ARHGAP17, ZNF44, HNRNPUL2, EYS, PER2, DZIP3, ZFP82, LZIC, SI, EXT2, MAGI3, FREM3, SLC6A17, HLX, UBE2D3, TECTA, NSD1, DNAAF5, TMEM109, SLU7, ACER1, CREBBP, MYO9B, NOL10, ANKRD33B, TMEM273, SPATA16, FAM20C, TBX10, SAMD3, SIDT1, CD1C, MED13, PPWD1, PSMA8, EPS15, STAT3, DNAH17, EXOC6B, FBN2, USP2, CFAP46, ADAM11, TERT, EPHB3, NFE2L2, BATF, ST3GAL4, C2CD2L, KIF18B, LPCAT1, KAT6A, RYR1, OR11A1, NDC1, DNAAF9, ST3GAL3, MROH2B, OR2T12, ANO8, IMPG1, RNF149, SEMA6B, NKTR, COQ5, OSBPL3, CDH10, ZNF573, SMARCC1, CYP2C8, TEKT4, TRPS1, GRAMD1A, LAIR1, DCST2, CEP350, CACHD1, SOCS3, BRINP2, TFPI, TRIM43B, CSGALNACT1, ZC3HAV1, CUBN, THSD7A, CDH12, KCNS2, CYP2F1, PCNT, APOBEC4, KRT9, E2F7, BRINP3, CHST14, PRAMEF15, PCCA, OLIG3, RETNLB, HCRTR2, SYCP1, WDR62, SYNJ1, ERN1, ALPG, GAK, PRAMEF20, GPRIN1, IKZF2, PKP4, TMEM132C, ZNF518B, PPP1R9A, OSBP2, TBC1D4, SPECC1, TRIO, ADAMTS9, CHRNA2, FERMT1, OR2T4, ARIH2, TRHDE, MAPT, KPLCE, MYO3A, RBP3, TTF1, ZNF365, CACNA1A, TPR, RNF183, PRL, HEPH, SKIL, SH2B2, STXBP5L, ITPRIPL1, CDC14B, BFAR, ZNF347, INTS13, TMPRSS15, BRD1, ROBO4, ZNF695, ARHGAP32, TREM1, TMEM145, KIR2DL3, ASPG, ACKR4, FRAT2, UTP14A, CSHL1, NFATC4, ADAMTS7, OR6P1, ZNF208, OR2V2, SLAMF1, ZNF99, AGAP4, OR4E2, ATG9B, OR6F1, WNT9B, ZNF568, CCSER1, KLHDC1, BHLHE41, NHS, ZNF761, KPNA5, EIPR1, CYP4F2, CFAP74, FGD5, NDUFV1, ITPR2, DGKI, STX5, USP27X, OR4D5, FNDC7, SLC4A7, A1CF, CARMIL1, MFNG, SBK2, UTP25, ARPP21, OR6C68, MFSD6L, ZBTB8B, HK2, OR4Q3, IQGAP3, CRACR2B, SFMBT2, NRXN1, MFSD8, RET, ALDH5A1, SMARCB1, ALOX15B, ADD1, NUP160, WNK2, SLC6A5, ADAMTS15, TTLL12, CHCHD2, PREX1, ADAMTS20, PCDH15, KDM4C, PALM2AKAP2, FYB1, MACF1, OR2F1, CROCC, THAP4, KIF6, ZDHHC8, HIVEP2, PDGFA, CRYBA1, USP34, DYNC1H1, ZNF142, OR2T35, MUC4, TASP1, ZNF423, UBR2, ABCC6, SMARCA2, HOXA3, CYP1A1, SRGAP3, GARNL3, LOXL3, KRT71, NXF3, JAK1, AOC3, SLC16A8, MYH11, ADAMTS3, SUSD4, BBS4, GJA10, NOL6, CENPU, CTAGE4, RHOT2, SLC26A9, B4GALNT2, SLIT3, GFY, EMILIN1, ZNF592, CHST6, IER2, SMARCA4, OBSCN, CHIA, GPR148, MED26, RUNDC1, OR51D1, CTNNA3, TLCD1, RIMS2, NUP37, PLA2G4A, TPSAB1, HHIPL1, DNASE2, LRTM3, CNKSR2, XPO6, RASGRF2, WDR3, CCNH, ELMO2, PRMT8, PTPRJ, GPR174, SUCLG2, DNAH9, SGSM1, RBMX, CMKLR2, ZNF90, PTPN21, NKIRAS1, IGFLR1, FGFR1, ADAM10, KRT26, CP, SLC29A4, NSMAF, COL9A3, HEATR9, SMAD5, CAMSAP1, UBQLNL, PCSK7, TXLNB, MYO1E, CIC, NALCN, ALPK3, SLC26A4, GMEB2, ABI3BP, SLC6A4, ENGASE, ZNF735, COL11A1, TTLL5, COBLL1, ZNF93, ATAD3B, SMC2, CRB1, TYRO3, RLIM, DAGLA, TMEM52, ABCA1, PLEC, KIF26A, NTHL1, ROR2, OR2L3, ALG1, PDE3A, TBXAS1, TMEM131, PPP1R9B, MIOS, DSEL, VARS1, PKHD1, ADAMTS2, ADGRL2, EIF4ENIF1, ZFHX3, ETS1, AHDC1, TMTC3, USP5, RALGAPA1, TLN1, WHAMM, OSGIN2, HP, FRMPD4, OTOG, PXDNL, TSR1, SLC26A7, LOC102724197, SLC9A9, MSH4, FOXB2, C5, CCDC57, CASZ1, CST6, LILRB1, MYO1G, INPP4A, SLC30A8, MAN2B2, WDR64, ANK2, MARCO, OR9I1, OTP, CRYBG2, OR2L8, LRP8, SERINC5, RBFA, NOS1, MCHR2, FLNA, CEACAM21, IPO8, ABCC1, CSF2, COL12A1, EFL1, RTN1, EXOSC5, CPD, CRBN, FRAS1, TRAPPC9, RFX8, ZDHHC13, REG3G, FBN1, UHRF2, ATPAF2, PDLIM3, DNAAF11, OR4N2, ARID1A, LRFN1, ATG4C, APOBEC3D, PEX16, ADCY7, SUSD1, MAP4, TBC1D30, SLIT2, BLTP1, SPSB1, DNA2, LRRC73, FZD3, PPL, CFAP54, TSHZ1, COL4A1, ZSCAN31, WNT10B, LIPE, LYST, ESRRA, C1orf94, KIF3C, ICAM5, IGF1R, TBL1XR1, HEATR3, FBXL18, NPEPL1, ABCA12, PRKCG, LRFN3, ATF2, PRKDC, MUC22, FOCAD, NLGN1, ZNF521, OR4K5, ZNF107, RSRC1, CENPF, RGS2, MYH7, GABRB3, MAGEB18, OR14J1, FOXD4L3, PACSIN1, PIGC, SPATA22, TNK2, SLC22A6, TMPRSS3, MBD3L1, CCDC88B, PCSK5, NPPB, FREM1, UBR5, HSD11B2, ABHD16B, CROCC2, CDH2, TUBAL3, CWF19L2, SPTB, PSMD8, P2RY1, CPNE4, SMARCD2, GPATCH1, TMPRSS11D, CKAP4, ZNF235, BAHD1, CASR, AGO2, DYNC2H1, RAPGEF6, NXPH1, FCER1A, NCKAP5, HOXC13, FABP4, AXIN2, TBL1Y, CLEC2L, RPL36AL, BRDT, CMIP, TRPM8, CHI3L2, NAA25, ZNF219, LIX1, USH1G, ZNF879, DEFB124, PCDHB7, PRRC2A, TG, CLDND2, FEM1C, ZNF595, ANKRD36B, RUFY4, EDARADD, PARP4, LPA, SPRED1, CEP152, VMA12, SOX6, P2RY4, EPRS1, ANKH, TTN, APC2, KRT34, SND1, LMNB1, TOP2A, TUBA3C, GUCY1A2, CCKBR, BEND3, ARMC5, RGS9, LIPI, CEP290, CELF2, OTOGL, FAM135B, DOCK1, KLK3, ZSWIM4, ZNF507, ZFC3H1, MUC16, CARS2, CCDC180, IRF2, PRLHR, FLVCR1, PCDHGA2, CEP250, LMBRD2, CFAP95, TMEM115, ENTPD5, PDCL2, CNTNAP5, KIAA1755, KNTC1, ABCA3, ATP10A, KPRP, HOOK3, CEP120, PIP5K1C, CYP4V2, KRT78, RAC1, MROH9, SLC4A9, PKHD1L1, HOXB7, SULT1A1, ITIH5, CHGB, NLRP8, COL25A1, KLHDC4, NUP54, NELL1, FSTL1, PATZ1, PHLPP2, ARMC3, CCNQ, TDRD12, TNS1, SMARCC2, TNIK, PLCL2, CNOT10, CACNA1S, RFX6, PLD5, PPP2CA, CHRNA3, CRISPLD1, SRRM2, MUC2, CRNN, EXPH5, RPS6KL1, ZNF585B, PTN, LZTR1, WASHC5, TNRC6A, SLC13A4, RREB1, RADIL, SAXO2, GNPDA2, ULK4, AFF1, ANKRD63, TRPM6, ST6GALNAC2, LHCGR, MAP3K19, NRAS, GRID2, GHRHR, TBC1D5, VWA7, GRIA1, RAB3B, SREBF2, CRX, PRPF18, IRX6, ZNF430, REPS1, FYCO1, PRAMEF12, CNGB3, KMT2C, G6PC1, FER1L6, ANKRD62, NLRP5, COL19A1, LMX1A, CADPS, YIPF4, AOC1, PPIP5K2, ZNF536, TBC1D9, MED25, MYO7B, ABR, MYO10, MARS2, HDAC2, SYNPO2, TAF8, SHROOM3, DNAJA4, HECA, CYP2D6, C8orf34, PRKACB, SETX, ACSL6, PERM1, DMPK, CEP162, RPTN, LONP1, PXK, KDM2B, ETV5, CMTR1, MAP4K3, FBXL7, ANKRD33, BRD8, EPHA10, MKNK1, GLIS1, ATG2A, NCOR2, ZNF484, PRDM9, CDH4, ADAMTS19, TP53BP1, MTHFR, CPB1, BAIAP2, JAK3, MCF2L2, ABCD3, DOK7, EPHA7, TM4SF20, RNF213, GIPC3, PTPRS, NPAP1, TENM4, EP400, SPATA31E1, UTP23, PYGB, G6PD, RALGAPB, SKOR2, ITM2A, OR5AU1, ANKS1A, NDC80, TOR1AIP1, YTHDC2, POP5, NUMBL, ADCYAP1, KIAA1328, ALK, TBL3, KIAA0825, CSPP1, CCT3, DNAH8, CHRNA1, GBX2, FAM110D, FAM76A, DISP2, ZNF611, DMXL1, LYPD2, FMO4, TP63, KMT2A, NOL11, SLC25A12, SLC35G6, FNBP1, ECHDC2, MICAL1, HOXD3, CILP2, SETD5, CSMD1, OR13C9, RASA3, TCAF1, BDP1, YME1L1, PABPC1, MAP2K3, NDFIP1, POLE, TBX5, ABCA9, WDR75, CRLF3, SLITRK3, BCL6, ATAD5, NCAM1, C20orf173, HERC1, CHD1L, GALNT5, ATAD2B, EHD2, FBF1, SPACDR, CCDC93, SPARC, TBC1D17, IFT140, ARHGAP23, UNC5D, FMNL2, USP43, NETO1, AGBL3, SPATA31F1, EPHA3, EPHB2, SACK1B, DHX16, UBTF, FAM78B, PADI1, ZNF212, KCNG1, ZNF468, ATP1A3, SH3D19, MYOT, MAP1A, UBB, ZNF133, KCNG4, SLC24A3, CYP26B1, CEP126, TDRD9, APOB, COL13A1, ADORA2A, GKN2, SLITRK4, ADGRL4, ZNF264, OR10Z1, MUC12, MYG1, KDM4B, USP29, SLC25A13, SYCP2, E4F1, THADA, UBAP1L, FKBP6, UQCRB, SRSF1, GRIK4, HNF4A, OR51I2, HCN4, DLX6, ADGRG4, NAPRT, GRIN2A, SNX19, NEU3, ABCG8, LRRC8D, MUC5B, MRC1, VPS13C, CNOT8, ZNF135, TRIM11, NGLY1, BEX3, LRRC53, KIAA1958, CASP8AP2, GAL3ST3, TMPRSS4, PDE4D, STC1, RORB, TP53, WDR43, ZNF479, TNNI2, SEMA6D, DNMT3A, NBPF26, ASTN2, EPB41L3, NGEF, QTRT1, TGM4, ZNF787, NAA16, ESX1, VASH1, KRABD2, VCX2, BMAL2, HOXA6, AARD, MORC1, MYOZ2, ASIC2, ZNF571, GOLGB1, ANKRD24, PTPRO, SLC1A6, GTPBP8, RIN2, KALRN, KLK5, TRPA1, OR13C4, TCN1, ERICH2, CCL17, SLC35G2, SNX30, SPACA4, VMO1, POP7, AXIN1, IRAG2, PIK3C2A, ERICH1, DOP1B, CELSR3, CEP192, SYT11, SCYL2, OR10K2, CDH23, PROSER1, BSPRY, PCNA, TRMO, RICTOR, HMGXB4, TOGARAM1, DENND4C, CLN5, NFATC2IP, ANKRD27, UCMA, DDO, SDC3, TTC16, SFTPD, TONSL, ADAMTS6, LARP4B, SNRPA1, SETBP1, PEG3, CEACAM3, RIPK1, CLEC4F, GRM3, MUC17, PLA2G4E, PDXDC1, OR1L8, DCTN5, WNT9A, RYR2, CD5L, RHEX, CEBPA, INPPL1, CASS4, NLGN4X, PDZRN3, PRRC2C, OR4K15, C11orf16, CCNE1, TASOR, CHKA, PELI2, WNT2B, GABBR2, RGPD4, CHCHD6, ANKK1, SH3TC2, EP300, CASP5, ARRDC3, LIFR, DNAH10, ARID1B, PREP, MYO18B, BTN1A1, FN1, DARS1, SPDL1, ATM, PPFIA2, SUN3, SYNE1, PLXNA1, PYHIN1, OR5AP2, DGKH, CORO1C, MSX2, TRABD2A, CALB2, FOXJ2, ANKRD18A, HRNR, MEIS1, RFPL2, PTPRZ1, SYTL2, LRP1B, TNXB, DENND2D, NELL2, ZBTB7B, BRAT1, PLXNA4, VILL, DST, DDX46, LNPK, FN3K, IL1RAPL1, ITPRID2, MAGI2, ZNF98, ZNF85, RHPN2, KMT2B, MSL1, TMEM108, LAMA2, LRRN2, NCR3LG1, FAM135A, HOOK1, ZDHHC14, IGFL4, SAMD9L, GALNT3, HYDIN, HMCN2, PDCD1, OR52N1, ZNF727, TRAF1, FRMPD2, IPPK, CNOT1, EEPD1, PNLIPRP1, TAAR1, M1AP, ANKRD36C, OR11G2, OR5L1, DCTN4, MYOM1, DCP1B, SYT13, SCN8A, PRDM16, BCL10, DLG1, DIAPH2, VSTM1, OR14K1, TBR1, XKR5, RAPGEF1, VANGL2, CACNG7, USH2A, COL20A1, GLDN, SLFN5, CASP4, CABS1, MNX1, ANO6, HSD17B4, SLC19A2, ZNF558, ANTKMT, NLRP12, HOXA7, SLC12A9, NLRP13, NLRP9, KCNH7, KAZN, FLG2, ELP1, LSM14A, C4orf50, KMT2D, DPYSL3, SLC35G5, TTLL9, MTHFD2L, NFE2L3, IQCJ, AKAP13, MCM3, ZNF629, SIGLEC9, CALHM4, TAS2R4, NBEA, MAP4K1, PRDM1, GRM1, ZNF24, KIF12, BCAS3, MEGF11, AP2M1, TPO, SPHKAP, RTL1, HDLBP, QSOX1, PAX4, ADH1A, SORCS1, HSPA14, HAS1, PLXNA3, POLA2, PTPRE, KRTAP1-1, CNOT6, PGM5, ZNF461, TSC2, NCOA5, RCOR3, RAD21, GGTLC2, OR2T27, VEPH1, SETD2, NDRG3, TFAP2C, MYCBP2, HHLA1, PIK3CA, MFF, ZNF749, LAMA1, VWA8, DSCAM, TRIM25, OR4C15, HEXA, ABCC10, F13B, EPS8L3, CFAP251, PHF12, PLEKHG4B, ZNF43, IRX4, SOCS1, PECAM1, PAIP2B, TTC21B, SDS, C3, MTMR12, SPTBN2, INTS3, USP33, EIF1AY, PTPN13, HSPBP1, RYR3, MMP2, MYO1H, SHANK2, ZFP28, CTNNB1, CATSPER1, TRIM67, UBASH3B, FAT2, GAPVD1, PRKCH, ST18, FIGNL1, OBP2A, TMEM67, LRCH1, SELENON, C1orf146, ZFP91, DMBT1, KRT20, DGAT1, PRSS16, MRGPRG, TMC4, CLDN8, OSBP, ROCK2, ADGRV1, PTTG1, TSHZ3, GSK3B, USP9X, PPP1R12A, SZT2, MICALL2, RAB9A, PCLO, TRIM49, RAG2, BLTP3A, CCDC18, UNC5A, ERCC3, PTK6, DNAH5, OR5K3, ZNF836, ZNF804B, MMGT1, TAS2R30, FGF12, ZNF513, ADAM32, CCDC144A, GRHL2, FERMT3, KIR3DL1, IGSF11, OR14A16, FLT4, ROBO1, CFAP58, MOXD1, MAGEA8, BMP1, DENND4B, COL8A1, OGDHL, FAM171B, SMYD3, DES, NME3, CNIH3, NANOGP8, PUM1, ZNF676, CLN8, ZNF311, FBLIM1, NUP214, ZNF304, CSMD3, CALY, CBLB, ABCA13, FOXJ3, NR2E1, RAD51D, PDE12, SNTB1, MEN1, NIPBL, CATSPERE, COL4A3, IFIT1, YTHDC1, LRFN2, SGCD, AK8, SNED1, SLC34A2, DOCK2, ARID2, AGRN, BRD2, LRRIQ4, NOTCH3, PPFIA3, RPS6KA6, WDR26, PDE2A, COA8, MYORG, CPNE2, HTR3E, MLF2, SLC25A44, CHST8, C11orf87, SLC11A2, HECTD4, CTNND2, TNR, PCDHB14, OR10W1, SLCO2A1, HNRNPA2B1, ZFR2, SCN1A, SLC5A7, NCKAP1L, WDR87, A2M, BRWD1, SPSB4, PSMC3, SLC9A2, P3H2, IMPACT, FLG, FOXS1, SCTR, TOPORS, ACVR2A, TPSB2, AIFM1, UBR1, PABPC4L, UCP1, PTGR2, ASCL4, CCDC33, C19orf44, WBP11, SLC16A9, ZNF730, KCNB2, LPL, SRPK2, CHD7, HLA-DQA2, ABCC11, C1QL4, TDRD5, RNF216, STAB2, PARP3, IQSEC1, UNC93A, PDIA5, OR5M10, OTUD6B, TRPC7, ST3GAL6, MMP9, P4HA3, POF1B, PI4KA, PI3, SLCO3A1, SP8, NPTXR, ZNF679, CLEC9A, COL1A2, AMER1, RRP1B, ZNF282, ZNF292, MAP7D1, IL20RA, APBB1, TEP1, RTN4, EIF2AK3, ADAM18, KIAA0319L, LYPD3, BEND4, STARD6, PRR5L, PPP4R4, KMT5B, DCTN6, USP19, PRDM13, PDGFD, NKX1-1, CAPN12, GGT1, EXT1, LTBR, TMEM178A, ZNF436, NAV2, PCDHB13, ATP4A, SMC6, ZNF354C, THSD7B, BICRA, MECOM, STARD13, DMRT3, ARVCF, NUCB2, OR4D2, DRC8, GALNT13, MEIOC
